Source: Rummagene, which extracts columns of genes from supplementary tables. Genes are given as human symbols even where the study used another organism, and not in the table's order.

Genes (7): DNAJB12 COPE CSNK1D MACF1 CSNK1A1 COPA TBL2
Column: mmc1.pdf-0-Gene_name

Paper: PMC12890720
